Paper: PMC11835136
Source: Rummagene, which extracts columns of genes from supplementary tables. Genes are given as human symbols even where the study used another organism, and not in the table's order.

Column: medi-104-e41496.nxml-Table_3-Gene_names
Genes (64): ACE MME NTRK1 C5AR1 ADAM10 TACR2 CHRM3 PMP2 PTGER4 CHRM5 ESR2 TNF EP300 LTA4H ITGAL HRH3 CHRM2 CHIA VAV3 IDO1 BCL6 BRD2 CHRM4 PIK3CD ERBB2 ADORA2A CCR1 CXCR4 MMP9 SELP MAPK14 NTRK3 PARP1 HTR2A CXCR2 NTSR2 RORC ITK KDR PRMT1 MAOA JUN HSP90AA1 CCR2 FCGR2A FPR1 MMP2 CHRM1 CYSLTR2 NR3C2 TLR4 PTGS1 PLAT VDR NOS2 CXCR1 CMA1 PSMB9 LCK PTGER2 EGFR PDGFRA MAPK1 PLAU
